Paper: PMC4777123
Gene lists read by software from the paper's tables and supplementary files (Rummagene). Names were converted to human gene symbols, whatever the organism studied; row order is not kept.

Column: supp_g3.115.024216_TableS2.docx-0-Gene_name
Caption: Supporting Information
Genes (7): PCSK2, TEF, NPSR1, GRIA3, AANAT, CACNA1C, ABCC9

Column: supp_g3.115.024216_TableS1.docx-0-Candidate_Genes
Caption: Supporting Information
Genes (29): SLC29A3, SLC29A1, CREB1, CRHR1, GRIA3, HCRT, TEF, ADCYAP1, NPAS2, PCSK2, GNB3, PER1, CSNK2A2, ADORA2A, NPSR1, TIMELESS, BMAL1, PROK2, TRIB1, PER3, PER2, OPN4, SLC28A1, MAOA, NT5E, CLOCK, ABCC9, AANAT, ADA

Column: 599.nxml--Candidate_Gene
Caption: et al. 2015, and File S1. Sample sizes for each behavior are given in **Table 2**  Parameter estimates from linear mixed-effects models of the additive effect of the major allele of microsatellites of nine candidate genes on variation in sleep behaviorsInterceptAANATADCYAPCACNA1CCLOCKCREB1GRIA3NPAS2NPSR1PCSK2Sex (M)MonthYearSex (M) × Month
Genes (8): AANAT, GRIA3, NPAS2, CREB1, PCSK2, NPSR1, CLOCK, ADCYAP1

Column: 599.nxml--Unnamed_0
Genes (8): NPAS2, PCSK2, CREB1, GRIA3, NPSR1, CLOCK, CACNA1C, AANAT
